Source: Rummagene, which extracts columns of genes from supplementary tables. Genes are given as human symbols even where the study used another organism, and not in the table's order.

Genes (1983): ABCB5, ABCF1, ABCG4, ABHD1, ABHD16A, ABRACL, ABT1, ACACB, ACAD10, ACBD4, ACD, ACMSD, ACOT13, ACP4, ACP5, ACSM4, ACTN1, ADAD2, ADAM11, ADAM19, ADAM20, ADAM21, ADCY3, ADGRF3, ADPRH, ADSL, ADSS1, AGAP4, AGAP6, AGBL5, AGER, AGPAT1, AGXT2, AHCYL2, AHNAK2, AIF1, AIMP1, AKAP11, AKAP19, AKT1, AKT1S1, ALDH16A1, ALDH2, ALG11, ALG2, ALG9, ALKBH2, AMN, AMPD1, AMPH, ANAPC7, ANGPTL4, ANGPTL6, ANGPTL8, ANKAR, ANKK1, ANKRD13A, ANKRD28, ANKRD65, ANKRD9, ANKS1A, ANKS6, ANLN, ANO9, ANP32B, AOAH, AP1M2, AP2A1, AP2A2, AP5B1, APOBEC3A, APOBEC3B, APOBEC3C, APOBEC3D, APOBEC3F, APOBEC3G, APOBEC3H, APOM, AQP8, ARCN1, ARF5, ARFGEF3, ARG2, ARGFX, ARHGAP22, ARHGAP23, ARHGAP27, ARHGAP31, ARHGEF11, ARHGEF16, ARHGEF2, ARHGEF38, ARL11, ARL17A, ARL17B, ARL2, ARL5C, ARL8A, ARMC12, ARPC3, ASB16, ASCL5, ASH1L, ASNSD1, ASPDH, ASPG, ASPM, ASXL2, ATAD2B, ATAD3A, ATAD3B, ATAD3C, ATAT1, ATF4, ATF5, ATF6B, ATF7IP2, ATG2A, ATG4D, ATL3, ATP1A1, ATP2A2, ATP2C2, ATP5MG, ATP5MJ, ATP6V0D1, ATP6V1D, ATP6V1F, ATP6V1G2, ATP7B, ATRAID, ATXN2, ATXN3, ATXN7L3, B3GALNT1, B3GALT4, B3GALT6, B3GNT9, B4GALNT4, B4GALT4, BACE1, BAD, BAG5, BAG6, BAK1, BANF1, BATF2, BAX, BBS1, BCAN, BCAS2, BCAT2, BCL2L12, BCL9L, BCO2, BDH2, BEAN1, BET1L, BGLAP, BLTP3A, BNIP5, BRAP, BRD2, BRF1, BRIX1, BRMS1, BRPF3, BRSK2, BTBD6, BTBD7, BTD, BTG4, BTN1A1, BTN2A1, BTN2A2, BTN3A1, BTN3A2, BTN3A3, BTNL2, C10orf53, C10orf71, C11orf52, C11orf68, C11orf86, C12orf57, C12orf76, C13orf42, C14orf180, C16orf82, C16orf86, C16orf95, C19orf38, C19orf73, C19orf81, C1QL1, C1QTNF12, C1QTNF5, C1RL, C1S, C1orf141, C1orf159, C1orf174, C1orf53, C2, C2CD2L, C3orf80, C4A, C4B, C5orf52, C6orf136, C6orf15, C6orf47, C6orf62, CA11, CA7, CAB39L, CACNA1I, CACNA1S, CACNB1, CAD, CALM1, CALML6, CALU, CAMSAP2, CAPN1, CAPSL, CARD8, CARM1, CARMIL1, CARMIL2, CASC3, CASQ2, CATSPER1, CATSPERB, CATSPERZ, CAVIN2, CBFB, CBL, CBX1, CBX6, CBX7, CBY1, CCDC102B, CCDC136, CCDC159, CCDC180, CCDC27, CCDC28A, CCDC43, CCDC63, CCDC85B, CCDC88B, CCDC88C, CCHCR1, CCNL1, CCNL2, CCNT2, CCR7, CCS, CCT3, CD101, CD151, CD163, CD1A, CD1C, CD1D, CD1E, CD2, CD226, CD248, CD27, CD320, CD33, CD37, CD3D, CD3E, CD3G, CD4, CD58, CD5L, CD80, CD9, CDADC1, CDC14B, CDC27, CDC37, CDC42BPB, CDC42BPG, CDC42EP2, CDC6, CDCA3, CDCA4, CDCA5, CDCA7L, CDH1, CDH11, CDH16, CDH3, CDH5, CDHR5, CDK11A, CDK11B, CDK5RAP3, CDKN2D, CDSN, CENATAC, CEND1, CENPA, CENPE, CENPO, CENPT, CEP104, CEP164, CEP170B, CERS4, CES2, CES3, CES4A, CFAP68, CFAP74, CFAP91, CFB, CFH, CFHR1, CFHR3, CFL1, CGB2, CGB7, CGB8, CGREF1, CHAT, CHD4, CHGA, CHID1, CHTF8, CIAO2B, CIB4, CIBAR2, CIITA, CIMIP2C, CINP, CISD2, CISD3, CITED2, CKB, CKLF, CLBA1, CLDND2, CLEC11A, CLEC16A, CLIC1, CLINT1, CLMB, CLPS, CLPSL1, CLPSL2, CLSTN3, CMTM1, CMTM2, CMTM3, CMTM4, CNIH2, COA8, COG6, COG8, COL11A2, COL15A1, COL3A1, COL5A2, COL5A3, COLQ, COPS7A, COPZ2, CORO2A, COTL1, COX16, COX17, COX4I1, COX8A, COX8C, CPLANE1, CPSF2, CPT1C, CPTP, CRABP2, CRACR2B, CRB1, CRHR1, CRIP2, CRISPLD2, CRYAB, CSDE1, CSF3, CSNK1E, CSNK2B, CSRP1, CST6, CTCF, CTRL, CTSD, CTSF, CTSV, CTSW, CTU1, CUTA, CUX2, CWC25, CXCR4, CXCR5, CXXC4, CYB5B, CYFIP2, CYP21A2, CYSLTR2, CYTH2, DAP3, DARS1, DAXX, DBF4B, DBP, DCAF5, DCAKD, DDAH2, DDR1, DDX17, DDX39B, DDX52, DDX54, DDX59, DDX6, DEAF1, DEF6, DENND1B, DENND2C, DEPDC1, DEXI, DFFB, DGKH, DGLUCY, DHDH, DHRS12, DHX16, DIRAS3, DIXDC1, DKK2, DKKL1, DLAT, DLEU7, DMC1, DNAAF1, DNAH11, DNAI4, DNAJB7, DNAJC15, DNAJC21, DNAJC27, DNAJC4, DNAJC5G, DNAL4, DND1, DNM2, DNMT1, DNMT3A, DOCK6, DOK6, DPAGT1, DPEP2, DPEP3, DPF2, DPH3, DPP3, DPYSL5, DRAP1, DRC1, DRC10, DRC12, DRD2, DRD4, DRGX, DSCAML1, DTNB, DTX1, DUS2, DUSP14, DUSP8, DXO, DYNC1H1, DYNC1LI2, DYNLT5, E2F4, EAF1, EBF1, EBPL, ECSIT, ECT2L, EDC4, EEPD1, EFCAB11, EFCAB13, EFEMP2, EFR3B, EFTUD2, EGFL8, EHBP1L1, EHD1, EHMT2, EIF1AD, EIF2S1, EIF3CL, EIF3G, EIF5, ELF1, ELF3, ELMO1, ELMO3, ELOF1, EMC10, EMC8, EMG1, EMILIN1, EMP2, EMP3, ENKD1, ENOX1, ENTHD1, EPDR1, EPOP, EPOR, EPS8L2, EPSTI1, ERBB2, ERCC6, ERCC6L2, ERH, ERP29, ESRP2, ESRRA, ETFB, ETV3, ETV3L, ETV7, EXD2, EXOC3L1, EXOC3L4, F13B, FAAP20, FAM124A, FAM170B, FAM171A2, FAM216A, FAM222A, FAM227A, FAM228A, FAM228B, FAM25C, FAM89B, FANCC, FANCE, FAU, FBLN5, FBXL12, FBXL20, FBXL8, FCGRT, FCRL1, FCRL2, FCRL3, FCRL5, FDX1, FDX2, FDXACB1, FERMT3, FGF21, FHOD1, FIBP, FKBP1B, FKBP2, FKBPL, FLNC, FLOT1, FLRT1, FMNL1, FNDC3A, FNDC9, FOSL1, FOXC2, FOXE1, FOXF1, FOXL1, FOXN4, FOXO1, FPR1, FPR2, FPR3, FRMD8, FRMPD2, FSCN3, FSTL1, FTL, FUT1, FUT2, FUZ, FXYD2, FXYD6, FZD2, G6PC3, GABBR1, GABBR2, GABRD, GADD45A, GAL3ST3, GALNT12, GALNT15, GALNT16, GAPDH, GAREM2, GARIN1A, GARIN1B, GARIN2, GARIN5A, GATD1, GCC1, GCKR, GDAP2, GDF3, GFAP, GFM1, GFOD2, GINS2, GIT2, GJC1, GLMP, GLS, GLTP, GMNN, GNB1, GNB3, GNG12, GNL1, GOLGA5, GON4L, GON7, GOSR2, GPANK1, GPATCH4, GPATCH8, GPHA2, GPHN, GPN3, GPNMB, GPR132, GPR137, GPR141, GPR156, GPR162, GPR179, GPR25, GPR32, GPR37L1, GPR68, GRAP2, GRB7, GRIN2A, GRIN2D, GRM4, GRM8, GRN, GRWD1, GSDMA, GSDMB, GSE1, GSG1L, GSK3B, GSPT1, GSTCD, GTF2E1, GTF2H4, GTF3C1, GTF3C2, GTPBP1, GULP1, GYS1, H1-2, H1-3, H1-4, H1-5, H1-6, H2AC11, H2AC15, H2AC4, H2AC6, H2AC8, H2AX, H2BC1, H2BC11, H2BC12, H2BC15, H2BC17, H2BC5, H3C1, H3C10, H3C12, H3C2, H3C3, H3C4, H3C6, H4C1, H4C11, H4C12, H4C13, H4C2, H4C3, H4C4, H4C5, H4C6, H4C8, HABP4, HACL1, HADHA, HADHB, HAPLN2, HAS1, HAS3, HAVCR1, HDAC5, HDGF, HEBP2, HECA, HECTD4, HERPUD2, HES5, HEXIM1, HEXIM2, HFE, HGD, HIBCH, HIGD1B, HILPDA, HINFP, HLA-A, HLA-B, HLA-C, HLA-DMA, HLA-DMB, HLA-DOA, HLA-DOB, HLA-DPA1, HLA-DPB1, HLA-DQA1, HLA-DQA2, HLA-DQB1, HLA-DQB2, HLA-DRA, HLA-DRB1, HLA-DRB5, HLA-E, HLA-F, HLA-G, HMBS, HMGA1, HMGN4, HNRNPM, HOATZ, HOXB2, HOXB3, HOXB4, HOXB6, HOXB7, HRAS, HRC, HROB, HS3ST4, HSD11B2, HSD17B14, HSD17B3, HSD17B8, HSDL1, HSF4, HSP90AA1, HSPA1A, HSPA1B, HSPA1L, HSPB2, HVCN1, HYCC1, ICAM1, ICAM3, ICAM5, IER3, IFFO1, IFI16, IFITM1, IFITM10, IFITM2, IFITM3, IFITM5, IFNGR1, IFT172, IFT46, IFT80, IFT81, IGFBP4, IGFN1, IGLON5, IGSF11, IGSF3, IKZF3, IL10RA, IL12A, IL12RB2, IL18, IL20RA, IL21R, IL4I1, IL4R, IL6, IL7R, ILF3, ILRUN, IMPDH1, INAVA, INF2, ING4, INPP1, INSRR, INTS11, INTS12, INTS6, IP6K3, IPO9, IQCB1, IQCJ-SCHIP1, IQGAP3, IRF3, IRF5, IRF7, IRF8, ISG20L2, ITGA2B, ITGB3, ITGB8, ITK, ITM2B, ITPK1, ITPR3, ITSN2, IZUMO1, JAG2, JAML, JOSD1, JOSD2, JUP, KANK2, KANK3, KANSL1, KASH5, KAT5, KATNIP, KBTBD6, KBTBD7, KCNA7, KCNC3, KCNG4, KCNJ14, KCNJ4, KCNK13, KCNK3, KCNK4, KCNK7, KCNRG, KCTD10, KCTD19, KCTD20, KDELR1, KDELR3, KDM8, KEAP1, KHK, KIAA0513, KIF14, KIF18B, KIF21B, KIF26A, KIF3C, KIFC1, KIRREL1, KLC1, KLC2, KLHDC10, KLHL29, KLHL36, KLHL7, KLK1, KLK10, KLK11, KLK12, KLK14, KLK15, KLK2, KLK3, KLK4, KLK5, KLK6, KLK7, KLK8, KMT2A, KPNA3, KPNA4, KPNB1, KRI1, KRT10, KRT12, KRT17, KRT19, KRT20, KRT222, KRT23, KRT24, KRT25, KRT27, KRT31, KRT32, KRT34, KRT36, KRT39, KRT40, KRTAP1-1, KRTAP1-4, KRTAP1-5, KRTAP16-1, KRTAP3-2, KRTAP3-3, KRTAP4-16, KRTAP4-2, KRTAP4-6, KRTAP4-8, KRTAP5-1, KRTAP5-4, KRTAP5-5, KRTAP9-4, KRTAP9-6, KRTAP9-7, KRTCAP3, LAD1, LAG3, LAMTOR2, LASP1, LASP1NB, LAYN, LCAT, LCMT1, LCT, LDLR, LEKR1, LEMD2, LEP, LEPR, LGALS12, LGMN, LGR6, LHB, LHFPL5, LHFPL6, LHX9, LIG1, LIN7B, LITAF, LMBRD2, LMNA, LMNTD2, LMOD1, LPAR5, LRFN4, LRRC18, LRRC36, LRRC37A, LRRC37A2, LRRC3C, LRRC4, LRRC46, LRRC47, LRRC4B, LRRC56, LRRC58, LRRC71, LSM11, LSM2, LST1, LTA, LTB, LTBP3, LTBR, LXN, LY6G5B, LY6G5C, LY6G6C, LY6G6F, MAB21L3, MACC1, MACROD1, MAFF, MAJIN, MALSU1, MAMSTR, MAN1A2, MANBA, MAP3K11, MAP3K5, MAP3K9, MAP4K2, MAP7, MAPK13, MAPK14, MAPK8, MAPKAPK5, MAPRE3, MAPT, MARCHF2, MARK2, MARK3, MAS1L, MATCAP1, MATCAP2, MCAM, MCHR1, MCM6, MDC1, MEAK7, MED1, MED24, MED25, MED4, MED6, MED7, MEF2D, MEGF6, MEIOC, MEN1, METTL25B, METTL2B, METTL6, MEX3A, MFSD1, MFSD2B, MFSD6, MGAT3, MGAT5, MIB2, MICA, MICB, MIEF1, MIEN1, MIER1, MLF1, MLF2, MLLT6, MLN, MMAB, MMEL1, MMP23B, MNDA, MOB2, MOG, MOK, MORN1, MPIG6B, MPV17, MPZL2, MPZL3, MRPL10, MRPL11, MRPL20, MRPL23, MRPL24, MRPL4, MRPL45, MRPL49, MRPL51, MRPS18B, MRPS31, MRTFA, MSH5, MSL1, MSMB, MSTN, MSTO1, MTA1, MTHFSD, MTRF1, MUC16, MUC2, MUC21, MUC22, MUC6, MUCL3, MUS81, MVK, MXRA8, MYBPC2, MYH14, MYL2, MYL4, MYO1B, MYO1F, MYO1H, NAA16, NAA25, NAA40, NAALADL1, NAB1, NABP1, NADK, NADK2, NAE1, NAGS, NANS, NAPSA, NAV1, NAXE, NCAM1, NCAPD2, NCBP1, NCOA1, NCOA4, NCR3, NDUFA7, NDUFB1, NDUFB4, NECTIN1, NEK7, NELFE, NEMP2, NES, NEU1, NEUROD2, NFAT5, NFATC3, NFE2L1, NFKB1, NFKBIL1, NGF, NGLY1, NHERF4, NHLH2, NHSL1, NIP7, NIPAL4, NKAPD1, NKAPL, NKG7, NKIRAS1, NLRP6, NLRX1, NMD3, NME8, NMT1, NOB1, NOL3, NOP2, NOSIP, NOTCH4, NPAS4, NPEPPS, NPIPB6, NPNT, NPTXR, NQO1, NR1D1, NR1D2, NR1H2, NR1I2, NR5A2, NRAS, NRBP1, NRDE2, NRF1, NRM, NRN1L, NRXN2, NSF, NSMCE1, NTF3, NTF4, NTN5, NTRK1, NUBP1, NUCB1, NUDT14, NUDT15, NUDT22, NUDT3, NUP155, NUP42, NUP62, NUTF2, NUTM2G, OAF, OAS1, OAS2, OAS3, ODAD1, ODAD3, OGDHL, OLFM2, OLIG3, OPN1SW, OR12D2, OR14J1, OR2B8, OR2H2, OR2I1, OR2J2, OR2J3, OR2W1, OR6K3, OR6N1, OR7D2, OR7D4, ORMDL1, ORMDL3, OSBPL7, OSGEPL1, OST4, OTOF, OTUB1, OVOL1, OXNAD1, OXSM, P2RY11, PACS1, PACS2, PACSIN1, PAFAH1B2, PALS1, PANK4, PAQR6, PARD6A, PARG, PBX2, PC, PCGF2, PCNX1, PCNX3, PCSK7, PDE4A, PDE4B, PDF, PDGFB, PDP2, PEAR1, PELI3, PERP, PEX10, PEX7, PFDN6, PFN4, PGAP3, PGBD1, PGBD3, PGGHG, PHAF1, PHB2, PHETA1, PHF1, PHF11, PHLDA3, PHLDB1, PHRF1, PIANP, PICK1, PIDD1, PIGH, PIH1D1, PIH1D2, PIN1, PIP4K2B, PKP1, PKP3, PLA1A, PLA2G15, PLA2G4C, PLA2G6, PLAAT2, PLAAT3, PLAAT5, PLBD2, PLCB3, PLCD3, PLCH2, PLCL2, PLD4, PLEK2, PLEKHA4, PLEKHD1, PLEKHG4, PLEKHH1, PLEKHM1, PLXDC1, PMF1, PMS1, PNKP, PNMT, PNPLA1, PNPLA2, PNPO, POGLUT1, POLA2, POLD1, POLQ, POLR1F, POLR1H, POLR2F, POLR2L, POMC, POPDC2, POU2AF1, POU2AF2, POU2AF3, POU2F3, POU5F1, PPA2, PPAN, PPARD, PPFIA3, PPM1G, PPM1L, PPP1CC, PPP1R11, PPP1R12B, PPP1R13B, PPP1R14B, PPP1R15A, PPP1R18, PPP1R1B, PPP2R1B, PPP2R5B, PPP2R5C, PPP3CA, PPP4R3A, PPT2, PPTC7, PRAM1, PRCC, PRDM16, PRDX5, PREB, PRKCSH, PRKCZ, PRLR, PRM1, PRM2, PRMT1, PRMT7, PRR12, PRR15L, PRR3, PRR33, PRRC2A, PRRG2, PRRT1, PRRT4, PRSS16, PRXL2B, PRXL2C, PSG1, PSKH1, PSMB10, PSMB3, PSMB8, PSMB9, PSMC1, PSMD13, PSMD3, PSORS1C1, PSORS1C2, PTCH1, PTDSS2, PTGFRN, PTOV1, PTPN20, PTPN6, PTPN7, PTPRC, PTRHD1, PTS, PTX3, PWWP2A, PXT1, PYGM, QTRT1, RAB10, RAB11B, RAB1B, RAB25, RAB3D, RAB3GAP1, RABL3, RAD1, RAD51B, RAD9B, RAI14, RANBP10, RANBP3L, RAPGEF5, RAPGEFL1, RARA, RARB, RARRES1, RASAL1, RASGRP2, RASIP1, RASSF7, RAVER1, RB1, RBM14, RBM28, RBM4, RBM4B, RCBTB1, RCBTB2, RCE1, RCN3, RCOR1, RCOR2, RD3L, RDH11, RDH12, RDH8, RELA, REPS1, RER1, RFTN1, RGCC, RGL2, RGL3, RHBG, RHOD, RIC8A, RIN1, RIN3, RING1, RIPOR1, RIPOR2, RIT1, RITA1, RMI2, RNASEH2B, RNASEH2C, RNF145, RNF214, RNF26, RNF39, RNF5, RNH1, RNPEP, RPE65, RPH3A, RPL10A, RPL13A, RPL15, RPL18, RPL19, RPL23, RPL3, RPLP2, RPP21, RPRML, RPS10, RPS11, RPS18, RPS19BP1, RPS25, RPS28, RPS6KA4, RPS6KA5, RRAD, RRAS, RSL1D1, RSRC1, RTN3, RTTN, RUNDC3A, RUVBL2, RXFP4, RXRB, S1PR2, S1PR5, SAC3D1, SACK1E, SACK1F, SAPCD1, SART1, SATB1, SAXO3, SBK1, SCAF1, SCAND3, SCGB1C1, SCGN, SCHIP1, SCN2B, SCN4B, SCNN1D, SCRN2, SCT, SCUBE3, SCYL1, SDHD, SDSL, SEC61B, SELENOI, SEMA4A, SEPTIN7, SERBP1, SERPINE3, SETDB2, SF1, SF3B2, SF3B6, SFRP4, SFTA2, SGCD, SGIP1, SGSM3, SH2B3, SH2D2A, SH3BP5, SHANK1, SHFL, SHISA4, SHOX2, SIDT2, SIGIRR, SIGLEC10, SIGLEC11, SIGLEC12, SIGLEC14, SIGLEC16, SIGLEC5, SIGLEC7, SIGLEC8, SIGLEC9, SIK2, SIKE1, SIPA1, SIPA1L1, SIRT3, SIVA1, SKAP1, SKI, SKIC2, SKP2, SLC10A1, SLC12A4, SLC16A8, SLC17A1, SLC17A2, SLC17A3, SLC17A4, SLC17A7, SLC18A3, SLC1A3, SLC22A10, SLC22A11, SLC22A15, SLC22A25, SLC22A9, SLC24A4, SLC25A15, SLC25A17, SLC25A22, SLC25A39, SLC25A44, SLC25A45, SLC26A8, SLC29A2, SLC30A3, SLC35D1, SLC35D2, SLC35D3, SLC35E2B, SLC35F6, SLC37A4, SLC39A7, SLC39A8, SLC39A9, SLC40A1, SLC44A2, SLC44A4, SLC4A1, SLC5A6, SLC6A16, SLC7A6, SLC7A6OS, SLC8A3, SLC8B1, SLC9A5, SLC9B1, SLC9B2, SMARCA4, SMARCE1, SMC4, SMG5, SMIM29, SMIM47, SMKR1, SMO, SMOC1, SMPD3, SND1, SNN, SNRNP70, SNRPC, SNTB2, SNX11, SNX15, SNX17, SNX29, SNX32, SOCS1, SOCS6, SOCS7, SOX30, SP2, SP4, SP6, SPACA4, SPAG17, SPATA31H1, SPATA32, SPC24, SPDEF, SPDYC, SPEF2, SPHK2, SPIB, SPINDOC, SPMAP1, SPPL2C, SPRYD7, SPTA1, SPTBN2, SPTSSB, SRCIN1, SRPK1, SRSF5, SSR2, SSU72, ST13, STAC2, STARD3, STARD3NL, STAT1, STAT4, STEAP1B, STH, STIP1, STRIP2, STXBP5L, SUCLA2, SULT2B1, SUN2, SUSD6, SYNGR1, SYNGR4, SYNJ2BP, SYNRG, SYT3, SYT8, SYVN1, TAB1, TACR3, TADA2A, TAF11, TAF1C, TAGLN, TALDO1, TANGO6, TAP1, TAP2, TAPBP, TAPBPL, TAS1R3, TBC1D17, TBC1D2, TBC1D3, TBC1D3F, TBC1D5, TBCK, TBKBP1, TBX15, TBX20, TBX21, TC2N, TCAP, TCF19, TCHP, TCP11, TCTN1, TDP1, TDRD7, TDRD9, TEAD2, TEAD3, TECPR2, TEDC1, TEKT5, TENT5C, TERB1, TERF2, TET2, TEX12, TEX55, TGFBR1, THAP11, THG1L, THRA, THRB, THSD7B, THY1, TIGD3, TIMD4, TIMM17A, TIMM23, TIMM23B, TIMM29, TIMM8B, TIMMDC1, TIPARP, TK2, TLCD5, TM7SF2, TMED1, TMED6, TMEFF2, TMEM101, TMEM116, TMEM143, TMEM151A, TMEM163, TMEM179, TMEM184B, TMEM196, TMEM205, TMEM208, TMEM214, TMEM229B, TMEM240, TMEM25, TMEM273, TMEM39A, TMEM52, TMEM79, TMEM80, TMEM9, TMOD1, TMPRSS13, TMPRSS4, TMUB2, TNF, TNFAIP2, TNFAIP3, TNFRSF14, TNFRSF17, TNFRSF18, TNFRSF4, TNFSF11, TNNI1, TNNT2, TNNT3, TNPO3, TNRC6B, TNXB, TOLLIP, TOMM22, TOMM7, TOP2A, TOP2B, TOP6BL, TP53I3, TP73, TPCN1, TPI1, TPPP3, TPRG1L, TRADD, TRAF3, TRAFD1, TRAPPC4, TREH, TRIM10, TRIM13, TRIM14, TRIM15, TRIM26, TRIM27, TRIM29, TRIM31, TRIM33, TRIM38, TRIM39, TRIM40, TRIM45, TRIM54, TRIM59, TRIP11, TRMO, TRMT112, TRMT61A, TRPM4, TRPT1, TRPV4, TSACC, TSBP1, TSHB, TSKS, TSNAXIP1, TSPAN16, TSPAN2, TSPAN33, TSPAN4, TSTD2, TTC1, TTC12, TTC23L, TTC24, TTC34, TTC36, TTC7B, TTC9, TTF2, TTLL10, TTLL6, TULP1, TULP2, TVP23A, TXLNB, TXNDC11, TYK2, UBE2D3, UBE2E1, UBE2E2, UBE2H, UBE2J2, UBE2T, UBE3B, UBE4A, UBLCP1, UBQLN4, UBR7, UBXN2A, UBXN4, UGT3A2, UNC79, UNG, UPK1B, UPK2, UQCC2, USP10, USP2, USP30, UTP4, VAMP1, VANGL1, VARS1, VARS2, VEGFB, VEPH1, VPS11, VPS29, VPS4A, VPS52, VRK3, VSIG10L, VSTM4, VTCN1, VTI1B, VWA1, VWA7, VWA8, VWF, WARS2, WBP4, WDCP, WDFY2, WDFY4, WDR20, WDR3, WDR46, WDR70, WDR75, WFDC1, WHR1, WIPF2, WLS, WNT3, WNT9B, WRAP73, WWP2, XPA, XPNPEP3, XPO6, XRCC3, YIF1A, YIPF2, YY1AP1, ZBTB12, ZBTB22, ZBTB41, ZBTB9, ZC3H7A, ZDHHC1, ZDHHC24, ZDHHC7, ZFP36L1, ZFP57, ZFP90, ZFPL1, ZFTA, ZFYVE21, ZFYVE26, ZGLP1, ZKSCAN2, ZKSCAN3, ZKSCAN4, ZKSCAN8, ZNF114, ZNF121, ZNF136, ZNF165, ZNF175, ZNF177, ZNF184, ZNF20, ZNF266, ZNF281, ZNF311, ZNF317, ZNF322, ZNF350, ZNF367, ZNF384, ZNF391, ZNF414, ZNF426, ZNF439, ZNF440, ZNF441, ZNF473, ZNF491, ZNF510, ZNF513, ZNF558, ZNF559, ZNF560, ZNF561, ZNF562, ZNF577, ZNF613, ZNF615, ZNF625, ZNF627, ZNF649, ZNF653, ZNF69, ZNF700, ZNF76, ZNF763, ZNF782, ZNF800, ZNF839, ZNF844, ZNF846, ZNF878, ZNHIT2, ZPBP2, ZRANB3, ZSCAN12, ZSCAN16, ZSCAN23, ZSCAN31, ZSCAN9, ZSWIM9
Column: ijmsv22p1344s3.xlsx-PBC_Whole_blood-mol_name

Genes (64): ALDH5A1, BLK, BTBD9, BTN3A2, C1GALT1, CARMIL1, CCZ1, CELF4, CLEC16A, CLIP2, DAB2, DCDC2, DENND1A, FBXL18, GPC5, GPR35, GPT2, GRM4, GTF2IRD1, H2BC1, H3C10, H3C8, HDGFL1, IFI30, IL12A, IL2RA, IRF5, ITGAM, ITPR3, KIF21B, MAGI1, MAP3K8, MAPK14, MAPK3, MC1R, MLN, MUC22, NAB1, NEDD4L, NKD1, NMNAT2, NOTCH2, NR3C1, NRSN1, PACSIN1, POM121L2, PRDM13, PRKCE, PTPRN2, PUSL1, RADIL, RGS3, RNF216, RPS6KA4, RRP15, RTL1, SERBP1, SLC29A4, SLC6A17, SUCLG1, TNRC18, TTC33, WIPI2, ZKSCAN8
Column: ijmsv22p1344s5.xlsx-Supplementary_Table_S4-Unnamed_1

Genes (90): AGER, ANXA1, ANXA7, APLP2, ART4, ATF6B, ATP1B2, BMP1, BOLA3, CASS4, CD8A, CDKN1B, COLEC11, CRIPTO, CRYGD, CRYZ, CXCL16, DBI, DNAJB1, DNAJB14, DOK2, DPP7, DYNLL2, ECM1, EFNB2, EPHA2, ESS2, FOXO3, GALNT13, GGH, GGPS1, GMPR2, GSN, GSTT2B, GSTZ1, GXYLT1, HADH, HDGF, HDHD3, HTRA1, IER3, IGFBP1, IGFBP3, IL6ST, IL9, KNG1, LAYN, MGP, MIF, MINPP1, MMP8, NAGLU, NLGN2, NOTCH3, NPPB, NTM, NTN4, NTRK2, NTRK3, PARK7, PCDH9, PIK3CG, PLA2G12B, PMEL, PPA2, PPIL1, PRCP, PRDX1, PTGES2, PZP, RAB1A, RPIA, RRM2B, SARS2, SEMA4A, SEMA6A, SEMA7A, SERPINA1, ST13, TEC, THBS2, TMEM132D, TNC, TNFAIP8, TPSB2, TRIL, UBLCP1, UCMA, UST, VWF
Column: ijmsv22p1344s7.xlsx-PAH_decode_2021_smr-Gene

Genes (53): AGER, AKR7A3, APLP2, ART4, BMP1, BOLA3, CD5L, CD8A, CEL, COLEC11, CRIPTO, CRISPLD2, DBI, EFNB2, EIF4B, FCMR, FN1, FOLH1, GGH, GMPR2, GP1BA, GRB2, GSK3A, GSTT2B, GSTZ1, HDGF, HS6ST3, IGFBP3, IL6ST, LILRB3, LTA4H, LYN, MSMB, NAGLU, NLGN2, NPPB, NTM, NTN4, PMEL, PPIL1, PRCP, RAB1A, RRM2B, SARS2, SEMA4A, SEMA7A, SHANK3, SPINK5, THBS2, TNC, TPSB2, UBLCP1, UCMA
Column: ijmsv22p1344s7.xlsx-PAH_EA_smr-Gene

Genes (101): AMOTL2, BCAM, BIN2, BMPER, BOLA2, C1QTNF9, CA14, CASP10, CCL26, CCL3, CD209, CD300LF, CD5L, CD83, CD8A, CGA, CLEC4M, CLIC5, CLUL1, CPA2, CPVL, CRIPTO, CRYGD, CSPG4, DBI, DKKL1, DNAJB14, DPP7, ECM1, EDN1, EFCAB14, EPHA2, F12, FAM3C, FES, FN1, GGH, GIMAP8, GLRX, GMPR2, GNPDA2, GORASP2, GSTA1, GSTA3, GSTT2B, GZMA, HDGF, IGFBP1, IL6ST, IL7, IL7R, INPP1, ITGA5, ITGAV, ITGBL1, LAYN, LMOD1, LRG1, LYN, LZTFL1, MAMDC2, MERTK, MIF, MMP8, NAMPT, NFASC, NOTCH3, NPPB, NTRK3, NUDT2, PCDH9, PDCD1LG2, PDLIM7, PTGES2, REG1A, REG1B, RELT, RGCC, RNASET2, RRM2, RRM2B, S100A3, SDHB, SEMA3F, SEMA7A, SFTPA2, SH2B3, SLC39A5, ST13, TANK, TGFBR2, TNFAIP8, TNFRSF11B, TNFRSF8, TP53, TPSAB1, TRIM26, UMOD, VASH1, VGF, VWF
Column: ijmsv22p1344s7.xlsx-PAH_GBR_UKB_OLINK_smr-Gene

Genes (58): AGER, APLP2, ART4, ATF6B, ATP1B2, CADM1, CD209, CD5L, CD8A, COLEC11, COLEC12, CRIPTO, CRISPLD2, DPP7, DYNLL2, ECM1, EPHA2, FN1, FOLH1, GABARAPL2, GGH, GSN, HDGF, IGFBP3, IL6ST, IL7, IL9, KNG1, LCP1, LIFR, LILRA6, LILRB2, LRRC4C, MGP, MIF, MINPP1, MMP8, NLGN2, NMB, NT5C, NTM, NTN4, PCDH9, PMEL, PPIL1, PRCP, RELT, RRM2B, SERPINA1, SFRP1, SHANK3, SIRPB1, TMEM132D, TNC, TPSB2, VWA2, VWF, WFDC5
Column: ijmsv22p1344s7.xlsx-PAH_Gudjonsson_A_protei_4782smr-Gene

Genes (66): AGER, ALDH2, APLP2, APRT, ART4, ATF6B, BMPER, BOLA3, CD5L, CD8A, CDKN1B, COLEC11, CRIPTO, CRYGD, CRYZ, CXCL16, DBI, DNAJB14, DPP7, ECM1, EIF4E2, EPHA2, ESAM, ESS2, FOLH1, GGH, GGPS1, GMPR2, GSTT1, GSTT2B, GSTZ1, HADH, HDGF, HDHD3, IGFBP1, IGFBP3, IL6ST, IL9, LAYN, MAD1L1, MIF, MINPP1, MMP8, NAGLU, NLGN2, NPPB, NTM, NTN4, PARK7, PLD3, PMEL, PPIL1, PRCP, PTGES2, RAB1A, REG1B, RRM2B, SARS2, SEC22A, SEMA6B, THBS2, TNC, TPSAB1, UBLCP1, UCMA, VOPP1
Column: ijmsv22p1344s7.xlsx-PAH_Pietzner_4979_smr-Gene

Genes (123): ADM2, ADSS1, ALPG, ANKRD27, ANXA5, APMAP, APOH, ARF4, ASF1A, BTN3A1, CAPN2, CCL15, CCL21, CCL23, CD33, CD59, CD72, CDKN1B, CFL2, CILP2, CLEC4G, CRTAC1, CRYBB1, CSGALNACT2, CXCL9, DAPP1, DCTPP1, DECR1, DKK3, DPY30, DTD2, ENO3, ERAP1, F10, FAM177A1, FBLN1, FCER2, FCMR, FCN1, FCN3, FCRL3, FCRL6, FGFR3, FGR, GCKR, GHR, GMPR, GNPDA1, GP1BA, GPN1, GSS, GUCA2B, GZMB, HAPLN4, HDGFL3, HDHD3, HEXB, HNRNPAB, ICAM4, IDH1, IDI1, IDUA, IL2RB, INHBC, ITIH1, ITIH3, ITIH5, IVD, LAYN, LCT, LMAN2, MSMP, MYORG, NAAA, NAP1L4, NCF1, NCR3, NLGN2, NPTX1, NRBP1, NT5DC3, NTN4, OBP2B, PAM, PCSK7, PEAR1, PFKM, PGLYRP2, PGP, PILRA, PLCG2, PLXNB2, POGLUT3, POSTN, PPA2, PRKCB, PTPRU, RAB31, RARRES2, RFK, SAT2, SELE, SELPLG, SFTA2, SIGLEC14, SIGLEC5, SIRPG, SLMAP, SPINK4, SPINT3, SPP1, SRGN, STAMBPL1, SULT1A3, SYK, TGFBI, TMEM9, TNFAIP3, TNFSF12, TNFSF15, TRIO, XPNPEP1, XRCC4
Column: ijmsv22p1344s7.xlsx-PBC_decode_2021_smr-Gene

Genes (74): ANXA4, APMAP, ARHGDIB, BPNT1, C4BPA, CCL15, CCL22, CCL23, CD33, CD59, CD72, CFB, CRTAC1, CRYBB1, CST7, DECR1, DPP4, DTD2, F10, FBLN1, FCER2, FCMR, FCN3, FCRL6, FGL1, GLUL, GMPR, GSTA1, GUCA2B, HAPLN4, HDGFL3, IL2RB, INHBC, ITIH1, ITIH4, ITIH5, LAMC2, LCT, LGALS2, LIFR, LTA4H, MDK, MMP7, MXRA8, NANS, NOG, NPTX1, NTN4, OBP2B, PAM, PDCD1LG2, PGLYRP2, PGP, PIGR, PLA2G12B, PLCG1, POGLUT3, PPT1, PRDX6, RAB6B, RARRES2, RBP4, RMDN1, SELPLG, SPINT3, SRGN, SYK, TNFAIP3, TNFSF15, TYMP, VPS4A, WARS1, XPNPEP1, XRCC4
Column: ijmsv22p1344s7.xlsx-PBC_EA_smr-Gene

Genes (140): ADAMTS16, ADGRG1, AKT3, AMY1A, ANGPTL2, ANPEP, AP3B1, APOA2, APOA4, B3GNT7, BCAM, BNIP3L, BPIFA2, BTN1A1, BTN2A1, BTN3A2, CA9, CANT1, CCL19, CCL20, CCL21, CD164L2, CD226, CD300LF, CD33, CD58, CD79B, CDH1, CEP112, CGREF1, CHI3L1, CLEC1A, CLEC4G, CPA1, CPB2, CPTP, CSPG4, CTSL, CX3CL1, CXCL10, DCC, DCTPP1, DDHD2, DKK3, DNAJC21, DPP4, DPY30, ENO3, EPHX2, EZR, F10, FABP9, FCER2, FCGR2A, FCN1, FCRL3, FCRL6, FGL1, FGR, GCHFR, GHR, GIMAP7, GIMAP8, GMPR, GORASP2, GSN, GSTA1, GSTA3, HMOX2, HS1BP3, ICOSLG, IDUA, IFNGR2, IL10, IL7, INHBC, INPP5D, ITGAL, ITIH1, ITIH3, KHK, LAYN, LCAT, LIF, LTA, LTA4H, LYZL2, MAN1A2, MCEMP1, MEP1A, MERTK, MINK1, MOCS2, MOG, MTHFD2, MXRA8, NAAA, NAP1L4, NCK2, NCR3LG1, NPTX1, OBP2B, PAG1, PCSK7, PFKFB2, PIKFYVE, PILRA, PILRB, PLA2G15, PLAU, PLXNB2, PM20D1, PNMA2, PPP1R14A, PPP1R14D, RARRES2, RTN4IP1, SELE, SELENOP, SH2B3, SKAP1, SPINK4, SPINT3, ST6GAL1, SUGP1, SUOX, TDRKH, TGFA, TGFBI, TJAP1, TNFAIP2, TNFSF10, TPK1, TRIM40, TYMP, USP28, VAV3, WASF1, XRCC4, YOD1
Column: ijmsv22p1344s7.xlsx-PBC_GBR_UKB_OLINK_smr-Gene

Genes (55): APMAP, BCAN, CCL23, CD33, CD59, CD72, CRTAC1, CSGALNACT2, CTSH, CX3CL1, CXCL10, DECR1, DKK3, ENO1, ERAP1, ERP29, F10, FAM177A1, FBLN1, FCN1, FCN3, FCRL3, FCRL6, FGF7, FGFR3, FGL1, GP1BA, HAPLN4, IDUA, IL7, ITIH1, JAM3, LAMC2, LSAMP, MAPK3, NAAA, NPTX1, NTN4, OAS1, OBP2B, PAM, PCSK7, PGF, PGLYRP2, PILRA, PLXNB2, POGLUT3, RARRES2, RMDN1, SELPLG, SHBG, SPINT3, TGFBI, TNFSF12, TYMP
Column: ijmsv22p1344s7.xlsx-PBC_Gudjonsson_A_protei_4782smr-Gene

Genes (117): ADSS1, ANXA5, APMAP, APOA4, APOBEC3G, ARF4, ASF1A, C1orf56, CCL21, CCL22, CCL23, CCM2, CD33, CD59, CD72, CDHR5, CDKN1B, CHCHD10, CHMP3, CRTAC1, CSGALNACT2, CXCL11, CXCL9, DNAJC30, DTD2, ECI1, ENO3, ENSA, ERAP1, F10, FAM177A1, FBLN1, FCER2, FCMR, FCN3, FCRL3, FCRL6, FGFR3, FGR, FYN, GGPS1, GMPR, GORAB, GSN, GSS, GSTA1, GZMB, HAPLN4, HDHD3, HGD, ICAM4, IDE, IDI1, IDUA, IL2RB, ITIH1, ITIH4, ITIH5, LAMC2, LAYN, LCT, LGALS3BP, LMAN2, LSAMP, MAPK3, MRE11, MSMP, MXRA8, MYORG, NAAA, NAP1L4, NCF1, NMT1, NPTX1, NT5DC3, NTN4, OAS1, OBP2B, PACSIN3, PCSK7, PELO, PGLYRP2, PGP, PILRA, PLA2G12B, PLCG2, PLXNB2, PLXND1, POGLUT3, PPP1R14A, RAB2A, RAB31, RARRES2, RBP4, RFK, RMDN1, RTN4IP1, SAT2, SELE, SELPLG, SHBG, SIRPG, SPINK4, SPINT3, ST3GAL1, SULT1A3, SYK, TGFBI, TMEM9, TNFAIP3, TNFSF12, TNFSF13B, UBE2F, UROS, VOPP1, XPNPEP1, XRCC4
Column: ijmsv22p1344s7.xlsx-PBC_Pietzner_4979_smr-Gene

Genes (109): ABO, ACAA1, ACAN, ADAMTS13, ADAMTS5, AKR7A2, ANGPTL4, ANXA2, ARFIP1, AZGP1, B3GALT6, B3GNT2, B4GALT1, B4GALT7, BCAM, BMP7, BPIFB1, BPNT2, BTN3A1, C7, CACNA2D3, CCN4, CD55, CD8A, CDCP1, CHST4, CMPK1, CPNE1, CPZ, CRABP2, CRIPTO, CRLF1, CSK, CST5, CTSH, CTSS, CXCL9, DNAJB4, DNAJC27, DTD1, EFEMP1, EPHA2, ERAP2, FCRL3, FOXO3, FSTL4, GAS6, GLRX3, GP5, GPC1, HBQ1, HDGF, HNRNPAB, HSF1, HYAL1, IL15RA, IL18RAP, INHBC, INPP5B, KNG1, LGALS3BP, LMAN2, LMAN2L, LTBP4, LTF, MCF2L, MGAT4B, MYORG, NAGPA, NCR1, NDST1, NLGN2, NME2, NQO1, NRBP1, NSF, OMG, PDE5A, PEAR1, PELO, PF4, PGM1, PGP, PHPT1, PLXNA4, PMM1, PMVK, POLM, PTEN, SAT2, SDF2L1, SERPINB4, SH3BGRL3, STARD5, STC1, SULT2A1, TCEA2, TCL1A, TIMP4, TLR1, TNFRSF11B, TXNL4B, ULK3, UROS, VAV1, WARS1, WFDC1, XCL2, XPNPEP1
Column: ijmsv22p1344s7.xlsx-T1DM_decode_2021_smr-Gene

Genes (82): ACAA1, ADAMTS13, ANGPTL4, APP, ARFIP1, B4GALT1, B4GALT7, BCAM, BMP7, BPIFB1, CCL22, CD8A, CDCP1, CHST4, CLIC1, CMPK1, CPNE1, CRLF1, CST3, CST5, CTSS, CTSV, CXCL12, DNAJB4, DTD1, DUT, EGFR, FYN, GALK1, GALNT3, GAS6, GLO1, GLUL, GOLM1, GP5, GPC1, HP, HRG, HYAL1, IGFBP6, IL15RA, IL9, LANCL2, LGALS3BP, LGR5, LMAN2L, LTBP4, MAP2K1, MGAT4B, NAAA, NAGPA, NDST1, NEGR1, NLGN2, NPDC1, PAM, PEAR1, PGM1, PGP, PHPT1, PIANP, PLA2G7, PTGR3, ROR1, RRM2B, SHH, SNX1, STAMBP, STARD5, STC1, TCL1A, TLR1, TMEM132D, TNFRSF6B, UROS, UST, VAV1, VEGFC, WARS1, WFDC1, XCL2, XPNPEP1
Column: ijmsv22p1344s7.xlsx-T1DM_EA_smr-Gene

Genes (166): ACRBP, ADA2, ADAMTS13, ADAMTS15, ADD1, ADGRB3, ADGRE1, AHNAK2, AHSG, AMOTL2, ANGPTL4, ANKMY2, ANKRD54, ANXA2, AOC3, APOBR, ARFIP1, B4GALT1, B4GAT1, BPIFB1, BRAP, C1QTNF6, C7, CA9, CALCB, CANT1, CASP1, CASP10, CCL22, CD207, CD226, CD28, CD55, CD8A, CDC27, CDCP1, CELSR2, CFHR5, CHLSN, CHMP1A, CHMP6, CLEC1A, COL1A1, CPA1, CRIP2, CST3, CTRL, CTSV, CX3CL1, CXCL8, CXCL9, DRAXIN, DTD1, DUSP29, EDF1, ENSA, ENTR1, EPHA1, EPHA2, ERP29, FABP5, FCRL2, FCRL3, FLT1, FOLR2, FSHB, FUOM, FUT1, GALNT10, GIPC2, GIPC3, GLIPR1, GP5, GPA33, HAVCR1, HBQ1, HDGF, HRG, HSBP1, HSPB6, HYAL1, IFI30, IGFBP6, IL10, IL17RB, IL36A, IL7, IL7R, IST1, ITGA11, ITGB7, KIT, KLK3, LAMP3, LCP1, LEP, LGALS4, LIPF, LUZP2, LYN, LYPD8, MAPKAPK2, MRC1, MTUS1, MYBPC2, NAAA, NADK, NAGPA, NAPRT, NCR1, NEXN, NRTN, NTRK2, NUDT2, OMG, OSM, OSMR, OXCT1, PAFAH2, PDE5A, PIGR, PLA2G7, PLXDC2, PLXNA4, PPP1CC, PRAP1, PRKAB1, PRKD2, PRSS8, PSMD5, PTPRN2, PZP, RABGAP1L, RECK, RGCC, ROR1, SCARB2, SDHB, SEPTIN3, SIGLEC8, SLAMF8, SLC39A14, SLC39A5, SNX15, SPTLC1, SRP14, STAMBP, SULT2A1, TACSTD2, TANK, TCL1A, TEF, TG, TGFBR2, TGOLN2, TIMP4, TLR1, TNFRSF6B, TSPAN1, UROS, VSNL1, VTCN1, VWF, WASF1, WFDC1, XCL1
Column: ijmsv22p1344s7.xlsx-T1DM_GBR_UKB_OLINK_smr-Gene

Genes (65): ABO, ADAMTS13, AHSG, APOD, APOH, B3GALT6, B3GNT2, B4GALT1, B4GALT7, BCAM, BPIFB1, BPNT2, C7, CACNA2D3, CCN4, CD55, CD8A, CNTN1, COL6A1, CPNE1, CRIPTO, CRLF1, CST5, CTSH, CTSS, CTSV, CX3CL1, CXCL8, EPHA2, ERAP2, ERLEC1, ERP29, FCRL3, FCRL4, GLO1, GZMA, HDGF, HRG, ICOSLG, IL15RA, IL18RAP, IL7, INPP5B, KIAA2013, KNG1, LGALS3BP, LGMN, LMAN2L, MGAT4B, NAGPA, NCR1, NLGN2, NQO1, PDGFA, PMEL, QSOX1, RETN, RRM2B, RSPO2, ST8SIA6, SULT2A1, TIMP4, TMEM106B, WFDC1, WFDC5
Column: ijmsv22p1344s7.xlsx-T1DM_Gudjonsson_A_protei_4782_s-Gene

Genes (124): ABO, ACAA1, ADAMTS13, ADAMTS4, ADAMTS5, AKR7A2, AMIGO2, ANGPTL4, ANXA2, APP, ARFIP1, ARL4D, ASF1A, AZGP1, B3GALT6, B3GNT2, B4GALT1, B4GALT7, BCAM, BPIFB1, C4BPA, C7, CACNA2D3, CARHSP1, CCL22, CCN4, CD55, CD8A, CDCP1, CHST4, CNTN1, CPNE1, CRABP2, CRIPTO, CTSF, CTSH, CTSS, CXCL9, DLD, DNAJB4, DNAJC27, DUT, EFS, ENSA, EPHA2, ERAP2, FCRL3, FYN, GALNT10, GAS6, GLRX3, GM2A, GP5, GPC1, GSTP1, HAVCR1, HDGF, HRG, HSD17B7, HSF1, HYAL1, ICOSLG, IL15RA, IL2RB, INHBC, KIAA2013, LMAN2, LMAN2L, LTF, LYN, MCCD1, MCF2L, MGAT4B, MYORG, MYZAP, NAAA, NAGPA, NCR1, NDST1, NHEJ1, NLGN2, NQO1, NSF, OMG, PAK4, PDE5A, PEAR1, PELO, PGM1, PGP, PHPT1, PIANP, PLXNA4, PMM1, POLM, PPA2, PRSS8, ROBO2, RRM2B, SAT2, SDF2L1, SEMA3C, SEMA3G, SERPINB1, SH3BGRL3, SPHK2, ST8SIA6, STARD5, SULT2A1, TCEA2, TCL1A, TIMP4, TIRAP, TLR1, TMEM106B, TNFRSF11B, TNFSF13B, TXNL4B, ULK3, VAV1, VEGFC, WARS1, WFDC1, XPNPEP1
Column: ijmsv22p1344s7.xlsx-T1DM_Pietzner_4979_smr-Gene

Genes (313): ABCF1, ACLY, ACOT13, ACTR10, ADCY9, ADTRP, AHNAK, AKR1C3, AKR1C4, ALDH3A2, ALKBH7, ANAPC4, ANK3, ANKRD10, ANXA11, AP1S1, AP3D1, APPL2, APRT, ARL5A, ARPC3, ASAH1, ATG12, ATP23, ATRIP, AZI2, B3GALNT1, BATF3, BCR, BCS1L, BPI, BRI3BP, BUB3, C17orf75, C1orf54, C9orf72, CA6, CASP8, CAST, CAVIN3, CCDC15, CCDC167, CD37, CDCA7L, CDH1, CEP250, CEP41, CEP68, CERK, CFAP20, CLEC4G, CMTM7, CNN2, CNOT6, COMMD10, COMMD5, COPA, COQ5, COX17, COX8A, CPLANE2, CPVL, CRYZ, CTBS, CTC1, CTSZ, CYB5R3, CYTIP, DBI, DDT, DEAF1, DENND1C, DHRS4, DICER1, DIP2C, DMAP1, DNAJC8, DNASE1L3, DPP3, DPP7, EBNA1BP2, EFCAB14, EGLN1, EIF4E2, ELP2, EMC1, EMC8, ERAP1, ERC1, ERCC6L2, ERGIC3, ERO1A, ERP27, EXOC7, FAIM, FAM174C, FAM209A, FAM216A, FARS2, FAU, FBH1, FBXL5, FEZ1, FLCN, FURIN, GALNS, GIPC1, GMPPB, GNA13, GPR35, GPR68, GSTA1, GTSF1, HACL2, HBM, HDAC3, HFE, HLA-A, HMGN1, HMGXB3, HNRNPA0, HNRNPC, HNRNPUL1, HNRNPUL2, IFI27L2, IFITM1, IFITM2, IFNAR1, IGFBP3, IL15RA, INKA2, INTS1, INTS12, IP6K1, IRF1, ITGA4, ITGB3, IVNS1ABP, JRK, KCNAB1, KIAA1191, KIF2A, KLF2, KLHL5, KMT5A, KPNB1, LANCL1, LMF1, LPIN2, LPXN, LRWD1, LSM4, LSS, LYN, MAN2A1, MAP3K4, MAP4K4, MAPK14, MFN2, MFNG, MGP, MRPL45, MRPL53, MRPS21, MRPS33, MS4A7, MTFP1, MTMR3, MTOR, MVB12B, MYO1D, NADK, NAPSA, NCF1, NCSTN, NDEL1, NDUFB3, NEDD1, NEMP1, NFIB, NFKBIA, NHERF1, NIN, NIPA2, NMB, NME7, NUCKS1, NUDT2, NUMB, NUP54, ODAD4, OSBPL3, OSER1, PAFAH1B3, PAK2, PARP4, PCGF6, PCM1, PDHB, PGAP3, PIGG, PIGM, PLGLB1, PM20D1, PPP2R2D, PPP6R2, PRORP, PRRG4, PSMB9, RAB24, RAB29, RACGAP1, RAD23A, RAF1, RASSF2, RBMS1, RECQL, RERE, RFXANK, RIPOR2, RMND5B, RMP64, RNF138, RNF149, RNF213, RNFT1, RPH3A, RPL21, RPL29, RPL37A, RPL8, RRM2B, RTF2, RTN1, SACK1A, SARS2, SCFD1, SCGB1C1, SCGB3A1, SEMA4A, SH2D3C, SIRPB1, SLC12A9, SLC22A4, SLC22A5, SLC25A23, SLC6A6, SLFN5, SMAD2, SMAD5, SMIM7, SNRPF, SORD, SPARC, SPRED2, SRP68, SRXN1, STAG3, STARD3NL, STEAP3, STIMATE, SUMO3, SYNGR1, SYTL2, SZRD1, TAPT1, TARBP1, TBC1D3, TFG, THRA, TM9SF1, TMCC1, TMEM106B, TMTC1, TNFRSF1A, TOM1, TP53INP1, TRAPPC2L, TRIM26, TRIM32, TSPYL5, TTC16, TTC33, TTC9C, TTLL12, TYW2, UBE2Q2, UBR4, UNC13D, UNC45A, UQCRB, USP32, VASH1, VCAN, VWDE, WDR45B, WIPI2, WNK1, YBX3, YTHDC2, ZBTB4, ZBTB9, ZDHHC14, ZDHHC5, ZFP1, ZKSCAN7, ZNF264, ZNF280D, ZNF32, ZNF322, ZNF596, ZNF74, ZSCAN16
Column: ijmsv22p1344s7.xlsx-PAH_CAGE_smr-Gene

Paper: PMC11898843 (part 4 of 7)
